Paper: PMC10983020
Gene lists read by software from the paper's tables and supplementary files (Rummagene). Names were converted to human gene symbols, whatever the organism studied; row order is not kept.

Column: HEM3-8-e47-s001.docx-0-Gene
Genes (11): KMT2C, CIITA, H1-4, MYD88, TNFRSF14, CD79B, CREBBP, CARD11, PIM1, B2M, TP53
